Paper: PMC7869413
Gene lists read by software from the paper's tables and supplementary files (Rummagene). Names were converted to human gene symbols, whatever the organism studied; row order is not kept.

Column: BMRI2021-6622437.nxml--Description
Caption: partial cor = 0.347, p < 0.0001 adjusted by tumor purity (Figure 5(a) and **Table 3**  Correlation analysis between CDCA3 and related genes and markers of immune cells in TIMERPartial corCD8+ T cellCD8BT cell (general)CD3ECD2B cellCD79AMonocyteCD115TAMCD68IL10M1 macrophageIRF5COX2M2 macrophageVSIG4MS4A4ANeutrophilsCD11bCCR7Natural killer cellKIR2DL3KIR2DL4KIR3DL1KIR3DL2KIR3DL3KIR2DS4Dendritic cellHLA-DQB1HLA-DRAHLA-DPA1BDCA-1BDCA-4CD11cTh1STAT4STAT1IFN-γTNF-αTh2STAT6STAT5AIL13TfhIL21Th17IL17ATregCCR8STAT5BTGFβ (TGFB1)Exhausted T cellsCTLA4LAG3TIM3 (HAVCR2)GZMB
Genes (34): CCR7 CCR8 CD2 CD3E CD68 CD79A CD8B CSF1R CTLA4 GZMB HLA-DPA1 HLA-DQB1 HLA-DRA IL10 IL13 IL17A IL21 IRF5 KIR2DL3 KIR2DL4 KIR2DS4 KIR3DL1 KIR3DL2 KIR3DL3 LAG3 MS4A4A MT-CO2 STAT1 STAT4 STAT5A STAT5B STAT6 STIM1 VSIG4
